Paper: PMC11701215
Source: Rummagene, which extracts columns of genes from supplementary tables. Genes are given as human symbols even where the study used another organism, and not in the table's order.

Column: Table_3.xlsx-Sheet1-Gene_name_y
Genes (9): ARAF CCDC126 CCDC24 EFR3B FAAH PALM2AKAP2 PIP4K2B SLC24A2 WDR7
